Gene lists read by software from the paper's tables and supplementary files (Rummagene). Names were converted to human gene symbols, whatever the organism studied; row order is not kept.

Genes (14): BCLAF1, DGCR8, EIF3A, EIF3B, ELAVL1, METTL14, METTL3, RBM15B, THRAP3, VIRMA, YTHDC1, YTHDC2, YTHDF2, ZC3H13
Column: v1.xml-Table_1-Function

Genes (17): ALKBH1, ALKBH3, ALKBH5, FTO, IGF2BP1, METTL14, METTL3, METTL4, RBM15, RBM15B, VIRMA, WTAP, YTHDC1, YTHDC2, YTHDF1, YTHDF2, YTHDF3
Column: 12885_2026_16552_MOESM2_ESM.pdf-0-Gene_name

Genes (12): BCLAF1, CBLL1, DGCR8, EIF3A, EIF3B, ELAVL1, HNRNPA2B1, HNRNPC, IGF2BP3, SRSF2, THRAP3, ZC3H13
Column: 12885_2026_16552_MOESM2_ESM.pdf-1-IGF2BP2

Paper: PMC13688826
